Paper: PMC6959234
Gene lists read by software from the paper's tables and supplementary files (Rummagene). Names were converted to human gene symbols, whatever the organism studied; row order is not kept.

Column: 41598_2019_Article_57127.nxml--Gene
Caption: Blood transcriptome profiles were obtained from 60-day-old animals. After quality assessment, 2**1**  Table listing the 20 highest and the 20 lowest differentially expressed genes in whole blood in DD pigs respect to LW pigs. The second column shows gene descriptions, the third one the log2 FC values and the fourth one the Benjamini-Hochberg-adjusted p-valuesIFITM1REXO2COL16A1PCP4GSG1TOR3ALGALS7SPINK4LY6DSYT9HEATR4KAZALD1OAS1CXCL10BCL2L15RSPH9CREB3L3DNAH9SRPK3LOC106505804LOC100515340VPREB1LOC100510923HPGDRGS18CRISPLD2F2RATOX1FAM151BZSCAN25KCNQ3OAZ3MRPL42TAGLNLAMB3TMEM98TRDV3TCRAECHDC1IFITM3
Genes (36): ZSCAN25 TRA SRPK3 CXCL10 KCNQ3 OAZ3 LGALS7 IFITM3 RGS18 ECHDC1 REXO2 PCP4 FAM151B TMEM98 GSG1 OAS1 ATOX1 MRPL42 TOR3A HPGD SPINK4 SYT9 TAGLN KAZALD1 VPREB1 IFITM1 HEATR4 F2R COL16A1 CREB3L3 DNAH9 CRISPLD2 RSPH9 BCL2L15 LAMB3 LY6D
